Paper: PMC12491829
Source: Rummagene, which extracts columns of genes from supplementary tables. Genes are given as human symbols even where the study used another organism, and not in the table's order.

Column: DataSheet1.docx-1-Gene_2
Genes (21): CCL4 CCL5 CCR5 CD74 CD81 CD8A CD8B COTL1 CST7 EIF1 EOMES GZMA GZMH GZMK HIGD2A ITGB2 NKG7 OAZ1 PLEK SERF2 TMSB4X

Column: DataSheet1.docx-2-Gene_2
Genes (282): ABI3 ACP5 ACTB ACTG1 ADGRE5 AIF1 AIP AKR1B1 ALOX5AP ANXA5 AP2M1 AP2S1 APOBEC3C APOBEC3G ARHGEF1 ARL6IP1 ARPC1B ARPC2 ARPC3 ARPP19 ATP6V1E1 B2M B3GNT2 BATF BAX BHLHE40 BIN1 BLOC1S1 BRK1 BSG BUB3 CALM2 CALM3 CALR CAP1 CAPZA1 CAPZB CARD16 CARHSP1 CCDC28B CCL3 CCL4 CCL5 CCND2 CCR1 CCR5 CD2 CD247 CD27 CD2BP2 CD3D CD3E CD63 CD74 CD79A CD82 CD8A CD8B CDK2AP2 CFL1 CHST12 CKS2 CLEC2B CLEC2D CLIC1 CLIC3 CMC1 CMTM3 COMMD3 COMMD7 COPE COPZ1 CORO1A COTL1 COX5A COX6A1 COX8A CSF1 CST7 CTLA4 CTSC CTSD CTSW CXCL13 CXCR6 CYB5B CYBA CYCS DBI DNAJC8 DNPH1 DOK2 DUSP4 DYNLL1 EID1 EIF4E ENSA EOMES EZR FABP5 FASLG FDPS FERMT3 FKBP1A FKBP8 GALM GAPDH GET3 GNLY GSTP1 GZMA GZMB GZMH H2AZ1 HAVCR2 HERPUD1 HM13 HMGB1 HMGN1 HMGN2 HMGN3 HNRNPA3 HNRNPC HNRNPK HNRNPLL HSBP1 HSD17B10 HSPB1 ID2 ID3 IDH2 IFI27 IFI27L2 IFNG IFT25 IGFLR1 IL2RG ITGB1 ITGB2 ITGB7 ITM2A ITM2C IVNS1ABP KIF20B KLRC1 KLRC2 KRT86 KXD1 LAG3 LAMTOR5 LARP7 LAYN LBH LCK LGALS1 LITAF LSP1 MCL1 MCM5 MRPS16 MRPS34 MT1E MT1F MT1X MYL6 NAP1L4 NCOR2 NDUFA13 NDUFB3 NDUFC1 NDUFV2 NELFCD NKG7 NRBP1 NUDT5 NUSAP1 OAZ1 PARK7 PCMT1 PDCD1 PDIA3 PDIA6 PEF1 PFN1 PGAM1 PHLDA1 PHPT1 PKM PLEKHJ1 PMF1 POMP PPDPF PPP4C PRDX5 PRDX6 PRF1 PRKAR1A PRR13 PSMA1 PSMA7 PSMB1 PSMB2 PSMB3 PSMB9 PSMC4 PSMD4 PSMD7 PSMD8 PTMS PTPN6 PTPN7 PTTG1 PYCARD RAB11B RABAC1 RASAL3 RBX1 RGS1 RGS2 RHBDD2 RHOA RHOC RNF167 RNF181 SAMSN1 SAP18 SCAMP2 SCP2 SEC11A SEC61G SERF2 SERPINB9 SH2D1A SH2D2A SH3BGRL3 SHKBP1 SIRPG SIT1 SKA2 SLA SLBP SLC1A5 SMC4 SNRPD1 SNU13 SOD1 SOX4 SRGN SRI SRP14 SRSF9 SUB1 SUMO2 SURF4 SYNGR2 TANK THYN1 TIGIT TMCO1 TMED9 TMEM165 TMEM179B TMEM59 TMX1 TNFRSF1B TNFRSF9 TPI1 TRAPPC1 TSPO TXN TXNDC17 UBB UBE2A UBE2L3 UBL5 UCP2 VCAM1 VCP YWHAE YWHAH YWHAQ ZBED2

Column: DataSheet1.docx-3-Gene_2
Genes (495): ABI3 ACP5 ACTB ACTG1 ACTR2 ACTR3 ADGRE5 ADRM1 AIP AKIRIN2 ALOX5AP ANAPC11 ANP32A ANXA11 ANXA2 ANXA5 ANXA6 AP1S1 AP2M1 AP2S1 APBB1IP APOBEC3C APOBEC3G APOBEC3H APOL6 ARF1 ARF5 ARHGAP30 ARHGAP9 ARHGDIA ARL6IP5 ARPC2 ARPC3 ARPC5 ARPC5L ARPP19 ARRDC1 ATP6V0B ATP6V0C ATP6V0E1 ATP6V1F AURKAIP1 B2M BATF BAX BBLN BCL2L1 BIN1 BLOC1S1 BRK1 BSG BST2 BTG3 BTN3A2 BUB3 BUD31 C11orf58 CALCOCO2 CALM2 CALM3 CALR CAP1 CAPN2 CAPZA1 CAPZB CARD16 CARHSP1 CASP1 CASP4 CBX3 CCDC167 CCL3 CCL4 CCL4L2 CCL5 CCND2 CCNDBP1 CCR5 CD2 CD2BP2 CD3D CD3E CD3G CD52 CD53 CD63 CD74 CD8A CD99 CDC42 CDCA7 CDK2AP2 CFL1 CFLAR CHCHD2 CHCHD5 CHMP1A CHMP2A CHST12 CISD3 CKS2 CLEC2B CLIC1 CLTB CMTM3 COMMD7 COMMD8 COPE COPZ1 CORO1A COTL1 COX17 COX5A COX5B COX6A1 COX6B1 COX7A2 COX7B COX8A CPNE7 CSK CST7 CTLA4 CTSC CTSD CTSW CXCL13 CXCR6 CYB561D2 CYBA DAD1 DBI DBNL DCTN2 DCTN3 DEF6 DEK DR1 DRAP1 DUSP23 DUSP4 DYNLL1 DYNLRB1 ECHS1 EID1 EIF6 ELOVL1 EMC7 ENO1 ENSA EVL EWSR1 EZR F2R FABP5 FASLG FERMT3 FGFR1OP2 FIBP FKBP1A FKBP8 FLNA FMNL1 GABARAP GABARAPL1 GAPDH GBP2 GBP5 GET3 GFUS GLIPR1 GLUD1 GNAI2 GNAS GNB2 GNG5 GOLGA7 GPI GSDMD GSTK1 GSTO1 GSTP1 GTF3C6 GUK1 GYG1 GZMA GZMB GZMH H2AZ1 H3-3B HCLS1 HCST HERPUD1 HMGB1 HMGN2 HNRNPA3 HNRNPF HNRNPK HNRNPLL HSBP1 HSD17B10 IAH1 IDH2 IDH3G IFI16 IFI27L2 IFI35 IFNG IFT25 IL2RB IL2RG IL32 ILK ISG15 ISG20 ITGAE ITGB1 ITGB1BP1 ITGB2 ITGB7 ITM2A ITPA JAML JOSD2 KDELR2 KGD4 KIF5B KRTCAP2 LAG3 LAMTOR1 LAMTOR2 LAMTOR5 LCK LCP1 LCP2 LDHA LGALS1 LGALS3 LIME1 LPXN LSM2 LSM8 LSP1 LY6E MAD2L2 MAGOH MAP1LC3B MAP4K1 MDH1 MDH2 MEA1 METTL9 MIEN1 MIIP MOB1A MPC2 MPG MRPL28 MRPL41 MSC MSN MT1F MT2A MYH9 MYL12B MYL6 MYO1G NAA38 NABP2 NCOR2 NDUFA1 NDUFA2 NDUFA6 NDUFAB1 NDUFB10 NDUFB2 NDUFB3 NDUFB7 NDUFC1 NDUFS3 NDUFS6 NDUFS7 NDUFS8 NELFCD NHERF1 NICOL1 NKG7 NUDT1 NUDT21 NUDT5 OASL OAZ1 OPTN ORMDL2 OTUB1 P4HB PAIP2 PARK7 PARP1 PDCD1 PDCD6 PDIA3 PDIA6 PDZD11 PET100 PFN1 PGAM1 PGK1 PHPT1 PIN1 PKM PLAAT4 PLEKHF1 PLEKHJ1 PLP2 POLD4 POLR2G POMP PPIB PPM1G PPM1M PPP1CA PPP1R18 PPP1R7 PPP2R1A PPP4C PRDX1 PRDX5 PRDX6 PRF1 PRR13 PSMA3 PSMA4 PSMA5 PSMA6 PSMA7 PSMB1 PSMB10 PSMB2 PSMB3 PSMB6 PSMB8 PSMB9 PSMC1 PSMC3 PSMC4 PSMD4 PSMD8 PSME1 PSME2 PSTPIP1 PTMS PTPN7 PTTG1 PUF60 PYCARD RAB11B RAB1B RAB7A RABAC1 RAC1 RAC2 RAD21 RALY RAP1B RASAL3 RBCK1 RBM42 RBX1 REEP5 RER1 RGS1 RHOA RHOF RHOG RNF167 RNF181 RNF187 RNF213 RNF7 ROMO1 RPN1 S100A6 SAMD9L SAP18 SASH3 SCAMP2 SCAND1 SDF2L1 SEC11A SEC11C SEC61B SEC61G SELPLG SERPINB1 SF3B2 SF3B6 SH2D2A SH3BGRL SH3BGRL3 SH3BP1 SHISA5 SHKBP1 SIRPG SIT1 SLA SLC1A5 SLC25A5 SLC75A1 SLC7A5 SLTM SMC4 SNRPB SNRPB2 SNRPD3 SNRPG SNX6 SP100 SPCS2 SRGN SRI SRSF9 SSBP4 SSNA1 SUB1 SUMO1 SUMO2 SURF4 SYNGR2 TADA3 TALDO1 TAP1 TBC1D10C TBCB TBCD TCEA1 TCIRG1 TEX264 THRAP3 TIGIT TIMM8B TLN1 TMEM120A TMEM14A TMEM160 TMEM179B TMEM258 TMEM50A TMEM59 TMX1 TMX4 TNFRSF1B TNFRSF9 TPI1 TPM3 TPM4 TRAPPC1 TRIM22 TSPO TWF2 TXN TXNDC17 TYMP UBB UBC UBE2A UBE2D2 UBE2D3 UBE2I UBE2L3 UBE2L6 UBE2N UBL5 UCP2 UQCR11 VAMP5 VAMP8 VASP VDAC1 VIM VPS28 WAS WDR1 WDR83OS WIPF1 XRCC5 YIPF3 YWHAB YWHAH YWHAQ YWHAZ ZBP1 ZCRB1 ZNHIT1 ZYX

Column: DataSheet1.docx-4-Gene_2
Genes (252): ABI3 ACP5 ACTR2 ADAM8 ADAMDEC1 ADGRE5 ADORA3 AIF1 AKR1B1 ALOX5AP ANKRD22 AP1S2 APOBEC3C APOBR APOC1 APOE ARHGAP9 ARHGDIB ARPC1B ARRB2 B2M BCL2A1 C1QA C1QB C1QC C1orf162 C2 C3AR1 C5AR1 CALHM6 CAPG CARD16 CASP1 CCL3 CCL3L1 CCL4 CCL4L2 CCR1 CCR5 CCRL2 CD14 CD163 CD300A CD37 CD4 CD40 CD48 CD52 CD53 CD68 CD69 CD74 CD83 CD84 CLEC2B CLEC4A CLEC4E CLEC7A CNPY3 CORO1A COTL1 CSF1R CSF2RA CSF2RB CSF3R CSK CTSB CTSC CTSD CTSH CTSS CTSZ CXCL10 CXCL9 CXCR4 CYBA CYBB CYRIB CYTH4 CYTIP DOK2 EFHD2 EVI2A EVI2B FCER1G FCGR1A FCGR2A FCGR2B FCGR3A FERMT3 FGL2 FGR FPR3 FYB1 GAL3ST4 GAPT GBP1 GBP4 GBP5 GIMAP1 GIMAP4 GLRX GMFG GNAI2 GPR183 GPR34 GPR65 GPR84 GPSM3 GRN HAMP HCLS1 HCST HHEX IFI30 IFI35 IFI44L IFIT2 IFIT3 IGSF6 IL10 IL10RA IL18 IL18BP IL1B IL2RG IL4I1 IRF8 ITGAX ITGB2 JAML KCTD12 LAIR1 LAP3 LAPTM5 LAT2 LCP1 LCP2 LGALS9 LGMN LILRB1 LILRB2 LILRB3 LILRB4 LIMD2 LMO2 LPXN LRRC25 LSP1 LST1 LY96 LYL1 LYZ MMP9 MNDA MOB1A MPEG1 MPP1 MRC1 MS4A4A MS4A6A MX1 MYO1G NCF1 NCF2 NFKBID NLRP3 NPC2 NR1H3 NR4A2 OAS1 OLR1 OSCAR OSM OTUD1 P2RY13 PARP14 PARP9 PLA2G7 PLEK POU2F2 PPP1R18 PPT1 PSMB9 PTGER4 PTPN6 PTPRC PYCARD RAC2 RASSF4 REL RENBP RGS1 RGS19 RGS2 RHOG RILPL2 RNASE1 RNASE2 RNASE6 RNASET2 RNF213 SAMD9L SAMHD1 SAMSN1 SDS SELPLG SERPINB9 SGK1 SH2B3 SIGLEC1 SIGLEC10 SLA SLAMF7 SLAMF8 SLC11A1 SLC15A3 SLC16A3 SLC37A2 SNX10 SP110 SPI1 SPN SPP1 SRGN STAB1 STAT1 STK17B STK4 SUCNR1 TAGAP TASL TCIRG1 TGFB1 TGFBI THEMIS2 TIPE2 TLR7 TMEM273 TNFRSF14 TNFRSF1B TNFSF13B TPP1 TREM2 TXNIP TYROBP UCP2 UNC93B1 VMO1 VSIG4 VSIR XAF1

Column: DataSheet1.docx-5-Gene_2
Genes (88): ABI3 ACP5 ACTB ACTN4 ADGRE5 ALOX5AP ANXA2 ANXA5 APOBEC3C APOBEC3G ARPC2 BST2 CAPN2 CAPZA1 CAPZB CCL3 CCL4 CCL4L2 CCND2 CCR5 CD2 CD74 CDKN2A CLEC2D COTL1 CSF1 CST7 CTSC CTSD CXCL13 CXCR6 DRAP1 DUSP4 DYNLL1 FABP5 FASLG GAPDH GBP1 GBP5 GZMA GZMB GZMH ID2 IDH2 IFI16 IFI27L2 IFI35 IFITM3 IFNG ISG15 ITM2A JAML KRT86 LAG3 LCP2 LGALS1 LGALS3 LSP1 LY6E MT1E MT1F MT2A MTHFD2 OASL PARK7 PDCD1 PDIA6 PLEKHF1 PLPP1 PLSCR1 POMP PRF1 PSMB9 PTMS PTPN7 PTTG1 RBCK1 RHOA SAMD9L SHISA5 SRGN SUB1 TAP1 TIGIT TNFRSF9 TYMP UBE2L6 VCAM1

Column: DataSheet1.docx-6-Gene_2
Genes (264): ABI3 ACP5 ADGRE5 AIF1 ALOX5AP ANP32A ANXA5 AP2M1 AP2S1 APOBEC3C APOBEC3G ARHGEF1 ARL6IP1 ARPC1B ARPC2 ARPP19 B3GNT2 BATF BAX BHLHE40 BUB3 CALM3 CAP1 CAPZA1 CAPZB CARD16 CARHSP1 CCDC28B CCL3 CCL4 CCND2 CCNDBP1 CCR1 CCR5 CD2 CD27 CD2BP2 CD3D CD63 CD74 CD79A CD82 CD8A CD8B CDK2AP2 CFL1 CHST12 CKS2 CLEC2B CLEC2D CLIC1 CMTM6 COMMD7 COPZ1 COTL1 COX5A COX6A1 COX6C COX7A2 COX8A CSF1 CST7 CTLA4 CTSC CTSW CXCL13 CXCR6 CYB5B CYCS DBI DCTN3 DDA1 DEF6 DNAJB11 DNAJC8 DNPH1 DUSP4 DYNLL1 EDF1 EID1 EIF4E2 EIF4H ENSA EZR FABP5 FASLG FDPS FKBP1A GALM GAPDH GGCT GLOD4 GNLY GSTO1 GTF2A2 GTF2H5 GTF3C6 GZMA GZMB GZMH H2AZ1 HAVCR2 HERPUD1 HMGN1 HMGN3 HNRNPA3 HNRNPC HNRNPK HNRNPLL HSBP1 HSD17B10 HSP90B1 HSPA5 HSPB1 ID2 ID3 IDH2 IFI27 IFI27L2 IFNG IGFLR1 IL2RG ITGB1 ITGB7 ITM2A IVNS1ABP KCNN4 KIF20B KLRC1 KLRC2 KPNA2 KRT86 KXD1 LAG3 LAMTOR5 LAYN LBH LCK LGALS1 LITAF LSM1 LSM8 LSP1 MAP2K3 MCL1 MCM5 MLF2 MOB1A MPC2 MRPL51 MRPS11 MRPS34 MSN MT1E MT1X MYL6 NCOR2 NDUFA13 NDUFB3 NDUFC1 NDUFS6 NKG7 NR4A2 NRBP1 NUDT5 NUSAP1 OAZ1 PARK7 PDIA3 PDIA6 PEF1 PFDN2 PGAM1 PHLDA1 PHPT1 PKM PMF1 PPP4C PRDM1 PRDX1 PRDX5 PRDX6 PRF1 PSMA1 PSMA2 PSMA7 PSMB3 PSMC3 PSMC4 PSME2 PTMS PTPN6 PTPN7 PTTG1 PYCARD RABAC1 RBX1 RGS1 RGS2 RHBDD2 RHOA RHOC RNF181 ROMO1 RPS26 SAMSN1 SAP18 SCAMP2 SDC4 SDF2L1 SEC11A SEC61G SERF2 SERPINB9 SFT2D1 SH2D1A SH2D2A SIRPG SIT1 SKA2 SLA SLC16A3 SLC1A5 SLC25A11 SLC25A3 SMC4 SNRPD1 SNU13 SOD1 SOX4 SRGN SRI SRP14 SUB1 SUMO2 SURF4 SYNGR2 TALDO1 TANK TIGIT TMCO1 TMED9 TMEM179B TMX1 TNFRSF1B TNFRSF9 TPI1 TRAPPC1 TRAPPC4 TSPO TXN TXNDC17 U2AF1L4 UBB UBE2A UCP2 UQCR10 UQCRFS1 VCAM1 VCP YIF1A YWHAH YWHAQ ZBED2

Column: DataSheet1.docx-7-Gene_2
Genes (263): ACP5 ACTB ACTR3 ADGRE5 AIP AKAP5 AKIRIN2 ALOX5AP ANXA5 AP1S1 AP2M1 AP2S1 APBB1IP APOBEC3C APOBEC3G ARF5 ARHGAP9 ARPC2 ARPC3 B2M BATF BIN1 BLOC1S1 BSG BST2 BTG3 BUB3 CALM3 CALR CAP1 CAPZB CARD16 CARHSP1 CCDC167 CCL3 CCND2 CCR5 CD151 CD2 CD200 CD2BP2 CD3D CD3G CD63 CD79B CD82 CDCA7 CDK2AP2 CFL1 CHMP2A CHST12 CKS2 CLEC2D CLIC1 CLTB CMTM6 COMMD7 COMMD8 COPE COPZ1 COTL1 COX5A CSF1 CSK CTLA4 CTSB CTSC CTSD CXCL13 CXCR6 DBI DEK DUSP23 DUSP4 DYNLL1 DYNLRB1 EID1 ENSA ETFB EVL EWSR1 EZR FABP5 FASLG FERMT3 FIBP FKBP1A FLII GAPDH GBP2 GBP5 GEM GET3 GGCT GNAI2 GNAS GNG5 GPI GSTO1 GTF3C6 GZMB GZMH HCLS1 HMGB1 HNRNPA3 HNRNPLL HSBP1 HSD17B10 IAH1 ID2 IDH2 IFI16 IFI27L2 IFNG IL2RB IL2RG ITGAE ITGB1 ITM2A JAML KGD4 KRT86 LAG3 LAMTOR1 LAMTOR5 LAYN LCK LCP2 LGALS3 LPXN LSM2 LSP1 LY6E MAD2L2 MAP4K1 MCM5 MDH2 MIEN1 MIIP MKI67 MPG MRPL28 MSC MSN MTHFD2 MYL6 MYL6B MZB1 NABP2 NAP1L4 NCF4 NDUFA6 NDUFB3 NDUFC1 NDUFS6 NDUFS8 NELFCD NR3C1 NUDT21 NUDT5 OTUB1 PAQR4 PARK7 PARP1 PDCD6 PDIA6 PDZD11 PGAM1 PHYKPL PIN1 PKM PLEKHF1 POLR2G POMP PPM1G PPM1M PPP1CA PPP1R7 PPP4C PRDM1 PRDX3 PRDX6 PRF1 PRKAR1A PSMA4 PSMB2 PSMB3 PSMB6 PSMB8 PSMB9 PSMD4 PSMD8 PTMS PTPN7 PTTG1 PYCARD RAB11B RAB1B RABAC1 RAC1 RALY RBCK1 RBX1 REEP5 RGS1 RHOA RNF187 SCAND1 SDF4 SEC11A SERPINB1 SH3BP1 SIRPG SIT1 SLA SLC1A5 SLC7A5 SLTM SMC4 SNRPB2 SRGN SRSF9 SUB1 SUMO1 SUMO2 SYNGR2 TADA3 TAP1 TBCB TCIRG1 TIGIT TIMM8B TLN1 TMEM120A TMEM179B TMX1 TMX4 TNFRSF1B TNFRSF9 TPI1 TPM3 TPM4 TSPO TWF2 TXNDC17 TYMP UBE2A UBE2D2 UBE2L3 UBE2L6 UBE2N UCP2 VAMP5 VASP VDAC1 WAS WDR1 YWHAB YWHAQ ZBED2 ZCRB1 ZNHIT1 ZYX

Column: DataSheet1.docx-8-Gene_2
Genes (142): ACP5 ALOX5AP ANXA5 APOBEC3C ARPC1B ARPC2 B2M BATF BST2 BTG3 CALM3 CAMK1 CAPZB CARD16 CCDC50 CCL3 CCND2 CCR1 CD2 CD200 CD2BP2 CD3D CD74 CD82 CDKN2A CEP15 CIMIP2B CKS2 CLEC2D CLTA COMMD7 CORO1B COTL1 COX5A CSF1 CSF2 CTLA4 CTSC CXCL13 CXCR6 DEK DRAP1 DUSP4 DYNLL1 FABP5 FASLG FKBP1A GAPDH GBP5 GEM GNG5 HMOX1 HSBP1 ICOS ID2 IFI16 IFI27L2 IFI35 IFI44 IFI6 IFNG IGFLR1 IRF7 ISG15 ITGB1 ITM2A JAML KLHDC7B KRT86 LAG3 LAP3 LBH LCP2 LY6E MAP1LC3A MT1E MT2A MTHFD2 MX1 MYL6B MZB1 NBL1 NCF4 NDUFV2 NICOL1 NPDC1 OAS1 OASL PARK7 PDIA6 PDLIM7 PGAM1 PHLDA1 PHPT1 PKM PLEKHF1 PLPP1 PLSCR1 POMP PPM1M PPP1CC PSMB8 PSMB9 PTMS PTPN7 PTTG1 RANBP1 RBCK1 RBX1 RGS1 RHOA RHOB SAMD9L SCAMP2 SDC4 SERF2 SH2D2A SH3BGRL3 SHISA5 SIRPG SNRPG SRGN SUB1 SUMO2 SURF4 TAP1 TIGIT TMEM14A TNFRSF18 TNFRSF1B TNFRSF9 TPI1 TPM4 TXNDC17 TYMP UBE2L6 VAMP5 VDAC1 WDR1 YWHAH ZBED2 ZFP36L1

Column: DataSheet1.docx-9-Gene_2
Genes (38): APOBEC3G CD2 CD247 CD27 CD3D CD3E CD3G CD7 CD8A CD8B CLEC2D CORO1A CTLA4 CTSW CXCR3 CXCR6 GPR171 GZMA GZMM ICOS IFNG IL2RB IL2RG KLRB1 LAIR2 LAT LCK NCOR2 PTPN7 RAC2 S1PR4 SH2D2A SIT1 SPOCK2 TBC1D10C TIGIT TNFRSF9 ZBED2
